Gene lists read by software from the paper's tables and supplementary files (Rummagene). Names were converted to human gene symbols, whatever the organism studied; row order is not kept.

Genes (275): A2M ABHD14B ABLIM3 ACSF2 ACSS3 ADAM15 ADAM23 ADAM28 ADAMTSL1 ADM AMACR ANGPTL2 ANKRD27 ANOS1 AOX1 APEX1 ARHGAP42 ARL4C ASIP ATAD2 ATF3 ATP6V1C2 ATP7B BAMBI BCAP29 BCL2L11 BMP2K BRCA1 BTG2 C2CD2 CAT CCL15 CD109 CD320 CD5L CDC25B CDC7 CDH23 CEBPB CENPK CENPU CERS6 CGNL1 CHL1 CLDN10 CLDN3 CLDN4 CLUH COL22A1 CSRNP1 CTSZ CXCL10 CYB5R1 CYB5R3 DAB2 DACH2 DEPTOR DGKG DHRS7 DNAJC6 DOCK6 DPP4 DPYSL5 DTNBP1 DUSP1 E2F3 EDA EFNB2 EGR1 EGR2 EIF4E3 ELK3 ELOVL6 EMP2 ENGASE ENPP3 ENTREP1 EPB41L4B EPHA1 ESR1 ETV4 EVPL F3 FAM13C FBLIM1 FCGRT FGD6 FGF7 FLRT3 FRMD8 GEM GLIPR1L2 GMNC GMNN GMPR GNG4 GOLIM4 GPNMB GPRIN3 GPX7 GRIK4 GRIN2A GRK5 GSTK1 GUCY1B1 H1-1 H4C1 H4C2 H4C8 HDAC11 HES1 HEY1 HRH1 HUNK IRAK3 IRF8 IRS1 ITGB8 ITIH5 JUN KCNS3 KDR KIAA1210 KIF5C KLC3 KLF2 KLF4 KLF6 KLF9 KLHL38 KRT7 LAIR1 LDHD LMCD1 MACIR MAFB MAFF MAN1A1 MANBA MARCKSL1 MBNL3 MCM6 MCM7 MCTP2 MDK MEST MEX3A MFSD2A MIS18BP1 MMD MMP15 MPEG1 MS4A7 MUC6 NAAA NAV2 NCAPG NDP NEMP2 NFATC2 NHS NKX3-1 NR2F2 NR4A1 NR4A2 NR4A3 NREP NRIP1 NT5E PADI1 PAG1 PALLD PAX2 PBXIP1 PCDH1 PDE3A PDGFD PKD1 PKHD1L1 PLA2G4A PLAGL2 PLEKHA2 PLEKHS1 PLXNA2 PLXNC1 PM20D2 PMVK PPIC PPP1R15A PRDX3 PRNP PTGR1 PTHLH PTPRD PTPRK RAD51 RASAL1 RASGEF1B RASSF8 RBBP7 RBL1 RET RGCC RGS2 RNF144A ROBO1 RPF1 RSAD1 RTL5 RUSC1 S100G SCD5 SCNN1A SDCBP2 SEMA3D SEMA6A SERPINA6 SGO2 SGSM1 SH3BP4 SHF SHISA2 SLC15A1 SLC16A1 SLC16A12 SLC22A5 SLC25A25 SLC26A4 SLC4A11 SLC6A12 SLCO1A2 SMARCA1 SOSTDC1 SOX17 SOX4 SOX9 SPDEF SPTLC3 STAC STMN1 STON2 SYNE3 TACSTD2 TENM1 TIMP3 TLR1 TLR10 TLR8 TMCC2 TMEM229A TMEM229B TMEM37 TMEM47 TMEM63B TMSB10 TOB1 TRIM62 TRPM3 TRPV6 TSPAN15 TTC23 TTC8 TTYH3 TUBB UBASH3B UBE2J1 UGT8 UNC93A UPK1B VWA2 WNT5B ZFP36 ZNF146 ZNF704 ZNRF3
Column: 41598_2021_1785_MOESM12_ESM.xlsx-ST13_Genes_SOTA_clusters_3-6-Eca_Gene_symbol
Caption: day 13 of C but unchanged or downregulated in P samples (“P13 down”) (Table **S10**)  Supplementary Table S10

Genes (284): A2M ABHD14B ABLIM3 ACSF2 ACSS3 ADAM15 ADAM23 ADAM28 ADAMTSL1 ADM AKR1C4 AMACR ANGPTL2 ANKRD27 ANOS1 ANPEP AOX1 APEX1 ARHGAP42 ARL4C ASIP ATAD2 ATF3 ATP6V1C2 ATP7B BAMBI BCAP29 BCL2L11 BMP2K BRCA1 BTG2 C2CD2 CAT CCL15 CD109 CD320 CD5L CDC25B CDC7 CDH23 CEBPB CENPK CENPU CERS6 CGNL1 CHL1 CLDN10 CLDN3 CLDN4 CLUH COL22A1 CSRNP1 CTSZ CXCL10 CYB5R1 CYB5R3 DAB2 DACH2 DEPTOR DGKG DHRS7 DNAJC6 DOCK6 DPP4 DPYSL5 DTNBP1 DUSP1 E2F3 EDA EFNB2 EGR1 EGR2 EIF4E3 ELK3 ELOVL6 EMP2 ENGASE ENPP3 ENTREP1 EPB41L4B EPHA1 ERVV-1 ESR1 ETV4 EVPL F3 FAM13C FBLIM1 FCGRT FGD6 FGF7 FLRT3 FRMD8 GEM GLIPR1L2 GMNC GMNN GMPR GNG4 GOLIM4 GPNMB GPRIN3 GPX7 GRIK4 GRIN2A GRK5 GSTK1 GUCY1B1 H1-1 H4C1 H4C2 H4C8 HDAC11 HES1 HEY1 HRH1 HUNK IRAK3 IRF8 IRS1 ITGB8 ITIH5 JUN KCNS3 KDR KIAA1210 KIF5C KLC3 KLF2 KLF4 KLF6 KLF9 KLHL38 KRT7 KRTAP13-1 LAIR1 LDHD LMCD1 MACIR MAFB MAFF MAN1A1 MANBA MARCKSL1 MBNL3 MCM6 MCM7 MCTP2 MDK MEST MEX3A MFSD2A MIS18BP1 MMD MMP15 MPEG1 MS4A7 MUC6 NAAA NAV2 NCAPG NDP NEMP2 NFATC2 NHS NKX3-1 NR2F2 NR4A1 NR4A2 NR4A3 NREP NRIP1 NT5E PADI1 PAG1 PALLD PAX2 PBXIP1 PCDH1 PDE3A PDGFD PKD1 PKHD1L1 PLA2G4A PLAGL2 PLEKHA2 PLEKHS1 PLXNA2 PLXNC1 PM20D2 PMVK PPIC PPP1R15A PRDX3 PRNP PSMG2 PTGR1 PTHLH PTPRD PTPRK RAD51 RASAL1 RASGEF1B RASSF8 RBBP7 RBL1 RET RGCC RGS2 RNF144A ROBO1 RPF1 RSAD1 RTL5 RUSC1 S100G SCD5 SCNN1A SDCBP2 SEMA3D SEMA6A SERPINA6 SGO2 SGSM1 SH3BP4 SHF SHISA2 SLC15A1 SLC16A1 SLC16A12 SLC22A5 SLC25A25 SLC26A4 SLC28A3 SLC4A11 SLC6A12 SLCO1A2 SMARCA1 SOSTDC1 SOX17 SOX4 SOX9 SPDEF SPTLC3 STAC STMN1 STON2 SYNE3 TACSTD2 TENM1 TIMP3 TLE1 TLR1 TLR10 TLR8 TMCC2 TMEM229A TMEM229B TMEM37 TMEM47 TMEM63B TMSB10 TOB1 TRIM62 TRPM3 TRPV6 TSPAN15 TTC23 TTC8 TTYH3 TUBB UBASH3B UBE2J1 UGT8 UNC93A UPK1B VWA2 WNT5B ZFP36 ZFTA ZNF146 ZNF300 ZNF704 ZNRF3
Column: 41598_2021_1785_MOESM12_ESM.xlsx-ST13_Genes_SOTA_clusters_3-6-Hsa_Gene_symbol
Caption: day 13 of C but unchanged or downregulated in P samples (“P13 down”) (Table **S10**)  Supplementary Table S10

Genes (76): ABCC1 ABHD16A ACE ADCY5 ADCY9 AKR1C4 ANXA2 ANXA5 AQP1 ATP6V0A4 BTG2 CACNG4 CDH23 CHD7 CLCN6 CLU CNTNAP2 CXCL10 CYP2F1 CYP2J2 DCDC2 FBXO11 FOS FOSB GCLC GGTA1 GRXCR2 GSTP1 GUCY1B1 HES1 HPGD HSD11B1 HSD11B2 ITGA2 ITPR1 JUN MAP2K1 MDK MGLL MYL6 NFATC2 OTOA OXTR PGAP1 PIBF1 PKD1 PLA2G12A PLA2G2A PLCB1 PPIP5K2 PPL PPP1R9B PRKAB2 PRKAG2 PSPH PTGER2 PTGER4 PTGR1 RGS2 S100A6 SCGB1A1 SERPINB6 SERPINE1 SLC26A4 SLC2A1 SLCO2A1 SOX9 SRRM4 STX3 TLR8 TMEM63B TTC8 TTN USP53 WFS1 WHRN
Column: 41598_2021_1785_MOESM11_ESM.xlsx-Membership_analysis_DEGs_LE-Gene_Symbol
Caption: 1 and 2 with the keywords “prostaglandin” (PG), “arachidonic acid” (AA), and “mechanical”. Table **S9**  Supplementary Table S9

Genes (836): AARS1 AARSD1 ABCD2 ABHD16A ABITRAM ABRAXAS1 ABRAXAS2 ACADS ACKR1 ACKR3 ACOT2 ACP3 ACYP2 ADA2 ADAMTS3 ADAMTSL3 ADAR ADGRA2 ADGRA3 ADGRB3 ADGRD1 ADGRE1 ADGRE3 ADGRF5 ADGRG1 ADGRG2 ADGRG3 ADGRG6 ADGRL1 ADGRL2 ADGRL3 ADGRL4 ADORA3 ADPRS ADSS2 AFG1L AGAP2 AGAP3 AGO1 AGO2 AGO3 AGO4 AGT AK9 ALG10 ALOX5AP ANKEF1 ANKRD26 ANO1 ANO5 ANO7 ANPEP AP5M1 APOB ARAP1 ARFGEF3 ARMCX6 ARSD ASAP1 ASAP2 ASAP3 ASIC1 ATP5F1A ATP5F1B ATP5F1C ATP5F1D ATP5F1E ATP5IF1 ATP5MC1 ATP5MC2 ATP5MC3 ATP5ME ATP5MF ATP5MG ATP5MK ATP5PB ATP5PD ATP5PF ATP5PO ATPSCKMT B3GLCT BABAM2 BAG6 BBOF1 BCL9L BCO1 BDNF BICRA BICRAL BMAL1 BMI1 BORCS5 BORCS8 BPIFC BPNT2 BSG BTN2A2 BTN3A3 BUD23 C3 C4A CALHM5 CARS1 CASTOR1 CASTOR2 CAVIN1 CAVIN2 CAVIN3 CBS CCDC191 CCL13 CCL14 CCL2 CCL21 CCL5 CCN1 CCN2 CCN4 CCNQ CCNT1 CD24 CD300A CD46 CDK16 CDK17 CDK19 CEACAM1 CELF1 CELF2 CEMIP2 CENATAC CENPC CENPU CEP112 CEP120 CEP126 CEP20 CEP41 CEP43 CEP83 CEP85 CEP89 CEP95 CERS2 CERS5 CERS6 CERT1 CFAP100 CFAP251 CFAP36 CFAP43 CFAP44 CFAP53 CFAP70 CFAP74 CFAP92 CGAS CHAMP1 CHRNA7 CIAO2A CIAO2B CIAO3 CILK1 CIP2A CIPC CLCA4 CLEC20A CLTRN CMTR1 COA4 COA7 COA8 COLGALT1 COLGALT2 COP1 COPG1 COPS9 COQ4 COQ8A COQ8B CORO7 COX4I1 COXFA4L3 CPLANE2 CPTP CR1 CRACD CRACR2A CRACR2B CRAMP1 CRPPA CSF2RA CSKMT CSNK1E CSTB CTSV CTTNBP2 CXCL1 CXCL12 CYB5A CYRIA CYRIB CYTH1 DARS1 DCAF12 DCAF13 DCAF7 DCAF8 DDX19B DDX3Y DEFB1 DELE1 DENND10 DENND11 DENND2B DENND5A DEPTOR DGCR6 DIPK1A DIPK1B DMAC1 DMAC2 DMAC2L DMTN DNA2 DNAAF5 DNAI4 DNAI7 DNAJC27 DOP1A DOP1B DPH6 DRC3 DROSHA DSTYK DUS2 DYNC2I1 DYNC2I2 ECPAS EEF1AKMT2 EEF1AKMT3 EEF2KMT EIF3C EIF4G1 EIPR1 ELAPOR1 ELAPOR2 ELOA ELOB ELOC ELP1 ENTPD1 ENTPD2 ENTR1 EPRS1 ERBB2 ERI2 ERI3 ERO1A ERO1B ERVMER34-1 ESRP1 ESS2 EWSR1 FAF2 FAHD2A FAM156A FAM228B FAM234A FAM234B FBH1 FBXO44 FCGR2B FCSK FLACC1 FLT1 FLVCR2 FOLH1 FYB1 GALNT15 GAREM1 GARRE1 GASK1A GASK1B GATD1 GBP2 GBP6 GCN1 GCNA GCNT2 GET1 GET3 GFM1 GFUS GIMAP4 GIMAP7 GJA1 GNAS GNS GOLM2 GON4L GPAT4 GPHRA GRAMD2B GSAP GSDME GSTM4 GTF2H2 GUCY1A1 GUCY1B1 GXYLT1 H3-3A H4C16 HACD1 HACD2 HACD3 HACD4 HARS1 HCAR3 HDHD5 HEXD HINFP HK2 HMGB1 HNRNPD HNRNPK HNRNPLL HNRNPUL1 HPRT1 HSP90AA1 IARS1 ICE1 ICE2 IFI27L2 IFIT1 IFIT2 IFIT3 IFITM3 IFT22 IGF2 IGFBP3 IGFBP4 IGFBP5 IGFBP6 IGFBP7 IK IL11RA INIP INKA2 INO80 INTS11 INTS13 INTS14 INTS6L IP6K1 IPO5 IRAG1 IRAG2 ITGB1 ITPRID2 JADE1 JADE2 JADE3 JCAD JCHAIN JPT1 KARS1 KAT2B KAT6A KAT6B KAT7 KAT8 KATNIP KBTBD12 KCNA2 KDM2A KDM2B KDM3A KDM4C KDM7A KDM8 KHDC4 KIRREL1 KIZ KLF11 KLHL42 KLRD1 KMT2E KMT5A KMT5B KMT5C KRABD4 L3MBTL1 LARS1 LCLAT1 LGALS1 LGALS3 LGALS9C LGTN LILRB3 LILRB5 LINS1 LMNTD1 LNPK LPCAT3 LRATD1 LRATD2 LRRC75A LRRC9 LRRIQ3 LTA LTO1 LUC7L2 LUZP2 MACO1 MACROH2A1 MACROH2A2 MAGED4 MARCHF1 MARCHF3 MARCHF5 MARCHF6 MARCHF7 MARCHF8 MARCHF9 MARF1 MCU MDP1 MEAK7 MEF2B MESD METTL13 METTL16 MFSD2A MIA2 MIA3 MICOS10 MICU2 MIDEAS MIEF1 MIEF2 MIF MINDY1 MINDY2 MINDY3 MINDY4 MINK1 MMUT MOB4 MOSMO MRE11 MRPS17 MRTFA MRTFB MS4A2 MS4A6A MSMO1 MSS51 MTAP MTARC2 MTERF1 MTERF2 MTERF3 MTERF4 MTHFS MTREX MTSS2 MX1 MYL12B MYOF NAA15 NAA16 NAA35 NAA38 NACC1 NACC2 NAMPT NAPRT NARS1 NAT1 NCEH1 NDC1 NDUFC2 NELFCD NEMF NEMP1 NEMP2 NFKBIZ NIBAN1 NIBAN2 NIBAN3 NIFK NIPAL3 NIPSNAP2 NME8 NOCT NOP14 NOP53 NOS1AP NRDC NSD2 NSD3 NT5C3A NTAQ1 NUP42 NUP58 OBI1 OGA ORC2 ORC4 ORC5 OTULIN OTULINL P2RX5 P2RY10 P3H1 P3H2 P3H3 P3H4 PABPC1L2B PACC1 PAPPA PARP10 PAXBP1 PBX4 PCDHA3 PCDHB15 PCDHB2 PCDHB4 PCDHB5 PCDHB7 PCDHGA10 PCDHGA5 PCDHGB7 PCDHGC4 PGAP4 PHETA2 PHF11 PHLPP2 PHYH PHYKPL PIK3R3 PIP4P1 PIP4P2 PKM PLA2G10 PLAAT2 PLAAT4 PLAC8 PLEKHM3 PLEKHO2 PLPBP PLPP1 PLPP2 PLPP3 PLPP5 PNISR PNMA8A PNP POGLUT1 POGLUT2 POGLUT3 POLR1F POLR1G POLR1H POLR2M PPIP5K2 PPP2CA PPP4R3A PPP4R3B PPP6R2 PPP6R3 PPT2 PRELID3A PRELID3B PREX2 PRIMPOL PRKN PRMT9 PRORP PRRC2C PRXL2A PRXL2C PSME3IP1 PSMG2 PTBP3 PUDP PUM3 PWWP3B PXYLP1 PYCR3 PYM1 RAB29 RAD1 RAD51B RALGAPA1 RARRES1 RARS1 RASA4 RASAL2 RBM14 RBSN RELCH RESF1 RET RETREG1 RETREG2 RETREG3 RFX7 RIC1 RIOX2 RIPOR1 RIPOR2 RIPOR3 RNFT1 RO60 RPL17 RPL41 RPS17 RPS4X RRP7A RSPH4A RTCA RTF2 RTL4 RTL5 RTL6 RUBCN RXYLT1 S100A6 SARAF SAXO2 SCAF4 SDHAF3 SELENOK SELENOM SELENOO SELENOP SELENOT SELENOW SELP SERPINE1 SERPINF1 SETMAR SFSWAP SGF29 SGK3 SH3RF3 SHISAL1 SHLD2 SHTN1 SIGLEC6 SIK2 SINHCAF SIRPA SLC16A7 SLC28A3 SLC2A1 SLC45A2 SLC49A3 SLC49A4 SLC66A1 SLC66A2 SLC66A3 SLC68A1 SLC71A1 SLC71A2 SLC8B1 SLC9B2 SLCO2B1 SLF1 SLF2 SLX4 SMAD9 SMIM11 SMN1 SNRNP200 SNU13 SNX33 SOD2 SP100 SPART SPDL1 SPECC1 SPICE1 SPIN2B SQOR SREK1 SRSF6 SRSF7 STIMATE STING1 STK26 STN1 SUGP2 SULT1B1 SUN1 SUSD6 SVBP SYF2 SYNRG TAB2 TAF1A TAFA2 TAMALIN TANGO6 TARS1 TARS3 TASOR TASOR2 TBC1D31 TCAF2 TCEAL3 TENM4 TENT2 TENT4B TENT5A TENT5B TENT5C TGFBR1 TIMP1 TIMP3 TLCD3A TLCD4 TLCD5 TLE1 TLE5 TLNRD1 TMEM131L TMEM14C TMEM94 TMSB4X TMX3 TNFAIP6 TNFRSF1A TNFSF10 TNFSF12 TNFSF13 TNFSF15 TNFSF8 TNS2 TOGARAM1 TPD52 TRIM39 TRMT13 TUBA1C TUBB4B TUT4 TUT7 TVP23B TYW1 U2SURP UBC UBE2E2 UBXN2A UCHL1 UFD1 UGGT1 UQCC2 URGCP USF3 UTP25 UTP4 VARS1 VCPKMT VEGFA VIPAS39 VIRMA VPS26C VPS50 VWA5A WAPL WARS1 WASHC1 WASHC3 WASHC4 WASHC5 WDR45B WHAMM WNK1 XDH YAE1 YARS1 YJU2 ZBTB14 ZBTB18 ZBTB21 ZEB1 ZFC3H1 ZFP3 ZFP30 ZNF106 ZNF17 ZNF227 ZNF25 ZNF264 ZNF266 ZNF300 ZNF322 ZNF329 ZNF347 ZNF350 ZNF37A ZNF383 ZNF397 ZNF418 ZNF419 ZNF420 ZNF426 ZNF432 ZNF470 ZNF529 ZNF530 ZNF548 ZNF551 ZNF560 ZNF564 ZNF568 ZNF577 ZNF587B ZNF658 ZNF709 ZNF717 ZNF77 ZNF782 ZNF805 ZNF846 ZNF879 ZNF91 ZPR1 ZSCAN18 ZSCAN25 ZSCAN26 ZSCAN30 ZSCAN9 ZUP1
Column: 41598_2021_1785_MOESM8_ESM.xlsx-ST_comparison_1-Synonyms
Caption: All details for detectable genes in LE, GE, and ST are shown in Tables S4–**S6**  Supplementary Table S6

Genes (785): AARS1 AARSD1 ABCD2 ABHD16A ABITRAM ABRAXAS1 ABRAXAS2 ACADS ACKR1 ACKR3 ACOT2 ACP3 ADA2 ADAMTS3 ADAMTSL3 ADAR ADGRA2 ADGRA3 ADGRB3 ADGRD1 ADGRE1 ADGRF5 ADGRG1 ADGRG2 ADGRG6 ADGRL1 ADGRL2 ADGRL3 ADGRL4 ADPRS ADSS2 AFG1L AGAP2 AGAP3 AGO1 AGO2 AGO3 AGO4 AK9 ALG10 ALOX5AP ANKEF1 ANKRD26 ANO1 ANO5 AP5M1 APOB ARAP1 ARFGEF3 ARMCX6 ARSD ASAP1 ASAP2 ASAP3 ASIC1 ATP5F1A ATP5F1B ATP5F1C ATP5F1D ATP5F1E ATP5IF1 ATP5MC1 ATP5MC2 ATP5MC3 ATP5ME ATP5MF ATP5MG ATP5MK ATP5PB ATP5PD ATP5PF ATP5PO ATPSCKMT B3GLCT BABAM2 BAG6 BCL9L BCO1 BDNF BICRA BICRAL BMAL1 BMI1 BORCS5 BPNT2 BSG BTN2A2 BTN3A3 BUD23 C3 C4A CALHM5 CARS1 CASTOR1 CASTOR2 CAVIN1 CAVIN2 CAVIN3 CBS CCDC191 CCL13 CCL14 CCL2 CCL21 CCL5 CCN1 CCN2 CCN4 CCNQ CCNT1 CD24 CD46 CDK16 CDK17 CDK19 CEACAM1 CELF1 CELF2 CEMIP2 CENATAC CENPC CENPU CEP112 CEP120 CEP126 CEP20 CEP41 CEP43 CEP83 CEP85 CEP89 CEP95 CERS2 CERS5 CERS6 CERT1 CFAP251 CFAP36 CFAP43 CFAP44 CFAP53 CFAP70 CFAP92 CGAS CHAMP1 CHRNA7 CIAO2A CIAO2B CIAO3 CILK1 CIP2A CIPC CLCA4 CLEC20A CMTR1 COA4 COA7 COA8 COLGALT1 COLGALT2 COP1 COPG1 COPS9 COQ4 COQ8A COQ8B CORO7 COX4I1 COXFA4L3 CPTP CRACD CRACR2A CRACR2B CRAMP1 CRPPA CSF2RA CSKMT CSNK1E CSTB CTSV CTTNBP2 CXCL1 CXCL12 CYB5A CYRIA CYRIB CYTH1 DARS1 DCAF12 DCAF13 DCAF7 DCAF8 DDX19B DDX3Y DEFB1 DELE1 DENND10 DENND11 DENND2B DENND5A DEPTOR DGCR6 DIPK1A DIPK1B DMAC1 DMAC2 DMAC2L DNA2 DNAI4 DNAI7 DOP1A DOP1B DPH6 DRC3 DROSHA DSTYK DUS2 DYNC2I1 ECPAS EEF1AKMT2 EEF2KMT EIF3C EIF4G1 ELAPOR1 ELOA ELOB ELOC ELP1 ENTPD1 ENTPD2 ENTR1 EPRS1 ERBB2 ERI2 ERI3 ERO1A ERO1B ERVMER34-1 ESRP1 EWSR1 FAF2 FAHD2A FAM156A FAM228B FAM234A FAM234B FBH1 FBXO44 FCGR2B FCSK FLACC1 FLT1 FLVCR2 FOLH1 FYB1 GALNT15 GAREM1 GARRE1 GASK1A GASK1B GATD1 GBP2 GBP6 GCN1 GCNA GCNT2 GET1 GET3 GFM1 GFUS GIMAP4 GIMAP7 GJA1 GNAS GNS GOLM2 GON4L GPAT4 GPHRA GRAMD2B GSAP GSDME GSTM4 GTF2H2 GUCY1A1 GUCY1B1 GXYLT1 H3-3A H4C16 HACD1 HACD2 HACD3 HACD4 HARS1 HCAR3 HDHD5 HEXD HINFP HK2 HMGB1 HNRNPD HNRNPK HNRNPLL HNRNPUL1 HPRT1 HSP90AA1 IARS1 ICE1 ICE2 IFIT1 IFIT2 IFIT3 IFITM3 IFT22 IGF2 IGFBP3 IGFBP4 IGFBP5 IGFBP6 IGFBP7 IK IL11RA INIP INKA2 INO80 INTS11 INTS13 INTS14 INTS6L IP6K1 IPO5 IRAG1 IRAG2 ITGB1 ITPRID2 JADE1 JADE2 JCAD JCHAIN JPT1 KARS1 KAT2B KAT6A KAT6B KAT7 KAT8 KATNIP KBTBD12 KCNA2 KDM2A KDM2B KDM3A KDM4C KDM7A KDM8 KHDC4 KIRREL1 KIZ KLF11 KLHL42 KLRD1 KMT2E KMT5A KMT5B KRABD4 L3MBTL1 LARS1 LCLAT1 LGALS1 LGALS3 LGALS9C LGTN LILRB3 LINS1 LMNTD1 LNPK LPCAT3 LRATD1 LRATD2 LRRC75A LRRC9 LRRIQ3 LTO1 LUC7L2 LUZP2 MACO1 MACROH2A1 MACROH2A2 MAGED4 MARCHF1 MARCHF3 MARCHF5 MARCHF6 MARCHF7 MARCHF8 MARF1 MCU MDP1 MEAK7 MESD METTL16 MIA2 MIA3 MICOS10 MICU2 MIDEAS MIEF1 MIF MINDY1 MINDY2 MINDY3 MINDY4 MINK1 MMUT MOB4 MOSMO MRE11 MRPS17 MRTFA MRTFB MS4A2 MS4A6A MSMO1 MSS51 MTAP MTARC2 MTERF1 MTERF2 MTERF3 MTERF4 MTHFS MTREX MTSS2 MX1 MYL12B MYOF NAA15 NAA16 NAA35 NACC1 NACC2 NAMPT NAPRT NARS1 NAT1 NCEH1 NDC1 NDUFC2 NELFCD NEMF NEMP1 NEMP2 NFKBIZ NIBAN1 NIBAN2 NIBAN3 NIFK NIPAL3 NIPSNAP2 NME8 NOCT NOP14 NOP53 NOS1AP NRDC NSD2 NSD3 NT5C3A NTAQ1 NUP42 NUP58 OBI1 OGA ORC2 ORC4 ORC5 OTULIN OTULINL P2RX5 P2RY10 P3H1 P3H2 P3H3 P3H4 PACC1 PAPPA PARP10 PAXBP1 PBX4 PCDHB15 PCDHB2 PCDHB4 PCDHB5 PCDHB7 PCDHGA10 PCDHGA5 PCDHGB7 PCDHGC4 PGAP4 PHETA2 PHF11 PHLPP2 PHYH PHYKPL PIK3R3 PIP4P1 PIP4P2 PKM PLA2G10 PLAAT2 PLAAT4 PLAC8 PLEKHM3 PLEKHO2 PLPBP PLPP1 PLPP2 PLPP3 PLPP5 PNISR PNMA8A PNP POGLUT1 POGLUT2 POGLUT3 POLR1F POLR1H POLR2M PPIP5K2 PPP2CA PPP4R3A PPP4R3B PPP6R2 PPP6R3 PPT2 PRELID3A PRELID3B PREX2 PRIMPOL PRKN PRMT9 PRORP PRRC2C PRXL2A PRXL2C PSME3IP1 PSMG2 PTBP3 PUDP PUM3 PWWP3B PXYLP1 PYCR3 PYM1 RAB29 RAD1 RAD51B RALGAPA1 RARRES1 RARS1 RASA4 RASAL2 RBM14 RBSN RELCH RESF1 RET RETREG1 RETREG2 RETREG3 RFX7 RIC1 RIOX2 RIPOR1 RIPOR2 RIPOR3 RNFT1 RO60 RPL17 RPL41 RPS17 RPS4X RRP7A RTCA RTF2 RTL4 RTL5 RTL6 RUBCN RXYLT1 S100A6 SARAF SCAF4 SDHAF3 SELENOK SELENOM SELENOO SELENOP SELENOT SELENOW SELP SERPINF1 SETMAR SFSWAP SGF29 SGK3 SH3RF3 SHLD2 SHTN1 SIGLEC6 SIK2 SINHCAF SIRPA SLC16A7 SLC28A3 SLC2A1 SLC49A3 SLC49A4 SLC66A2 SLC66A3 SLC68A1 SLC71A1 SLC71A2 SLC8B1 SLC9B2 SLCO2B1 SLF1 SLF2 SLX4 SMAD9 SMIM11 SMN1 SNRNP200 SNU13 SNX33 SOD2 SP100 SPART SPDL1 SPECC1 SPICE1 SPIN2B SQOR SREK1 SRSF6 SRSF7 STIMATE STING1 STK26 STN1 SUGP2 SULT1B1 SUN1 SUSD6 SVBP SYF2 SYNRG TAB2 TAF1A TAFA2 TAMALIN TANGO6 TARS1 TARS3 TASOR TASOR2 TBC1D31 TCAF2 TCEAL3 TENM4 TENT2 TENT4B TENT5A TENT5C TGFBR1 TIMP1 TIMP3 TLCD3A TLCD4 TLCD5 TLE1 TLE5 TLNRD1 TMEM131L TMEM14C TMEM94 TMSB4X TMX3 TNFRSF1A TNFSF10 TNFSF12 TNFSF13 TNS2 TOGARAM1 TPD52 TRIM39 TRMT13 TUBA1C TUBB4B TUT4 TUT7 TVP23B TYW1 U2SURP UBC UBE2E2 UBXN2A UCHL1 UFD1 UGGT1 UQCC2 URGCP USF3 UTP25 UTP4 VARS1 VCPKMT VEGFA VIPAS39 VIRMA VPS26C VPS50 VWA5A WAPL WARS1 WASHC1 WASHC3 WASHC4 WASHC5 WDR45B WHAMM WNK1 XDH YAE1 YARS1 YJU2 ZBTB14 ZBTB18 ZBTB21 ZEB1 ZFC3H1 ZFP3 ZFP30 ZNF106 ZNF17 ZNF227 ZNF25 ZNF264 ZNF266 ZNF300 ZNF322 ZNF329 ZNF347 ZNF350 ZNF37A ZNF383 ZNF397 ZNF418 ZNF419 ZNF420 ZNF426 ZNF432 ZNF470 ZNF529 ZNF548 ZNF551 ZNF560 ZNF564 ZNF568 ZNF577 ZNF658 ZNF709 ZNF717 ZNF77 ZNF782 ZNF805 ZNF846 ZNF879 ZNF91 ZPR1 ZSCAN25 ZSCAN26 ZSCAN30 ZSCAN9 ZUP1
Column: 41598_2021_1785_MOESM8_ESM.xlsx-ST_comparison_2-Synonyms
Caption: All details for detectable genes in LE, GE, and ST are shown in Tables S4–**S6**  Supplementary Table S6

Genes (779): AARS1 AARSD1 ABCD2 ABHD16A ABITRAM ABRAXAS1 ABRAXAS2 ACADS ACKR3 ACOT2 ACP3 ACYP2 ADAMTSL3 ADAR ADGRA2 ADGRA3 ADGRD1 ADGRF5 ADGRG1 ADGRG2 ADGRL1 ADGRL2 ADGRL3 ADGRL4 ADPRS ADSS2 AFG1L AGAP3 AGO1 AGO2 AGO3 AGO4 AK9 ALG10 ANKEF1 ANKRD26 ANO1 ANO5 ANO7 ANPEP AP5M1 APOL3 ARAP1 ARFGEF3 ARMCX6 ARSD ARSL ASAP1 ASAP2 ASAP3 ASIC1 ATP5F1A ATP5F1B ATP5F1C ATP5F1D ATP5F1E ATP5IF1 ATP5MC1 ATP5MC2 ATP5MC3 ATP5ME ATP5MF ATP5MG ATP5MK ATP5PB ATP5PD ATP5PF ATP5PO ATPSCKMT B3GLCT BABAM2 BAG6 BBOF1 BCL9L BDNF BICRA BICRAL BMAL1 BMI1 BOLA2 BORCS5 BPIFC BPNT2 BSG BUD23 C3 C4A CARS1 CASTOR1 CASTOR2 CAVIN1 CAVIN2 CAVIN4 CCDC180 CCDC191 CCL5 CCN1 CCN2 CCN6 CCNQ CCNT1 CD24 CD46 CDK16 CDK17 CDK19 CEACAM1 CELF1 CELF2 CEMIP2 CENATAC CENPC CENPU CEP112 CEP120 CEP126 CEP20 CEP41 CEP43 CEP83 CEP85 CEP89 CEP95 CERS2 CERS5 CERS6 CERT1 CFAP100 CFAP221 CFAP251 CFAP36 CFAP43 CFAP44 CFAP45 CFAP52 CFAP53 CFAP57 CFAP58 CFAP65 CFAP70 CFAP74 CFAP92 CGAS CHAMP1 CHRNA7 CIAO2A CIAO2B CIAO3 CIBAR2 CILK1 CIP2A CIPC CLDN22 CLEC20A CLTRN CMTR1 COA4 COA7 COA8 COLGALT1 COLGALT2 COP1 COPG1 COPS9 COQ4 COQ8A COQ8B CORO7 COX4I1 CPLANE2 CPTP CRACD CRACDL CRACR2A CRACR2B CRAMP1 CRPPA CRYBG2 CSKMT CSNK1E CSTB CTSV CTTNBP2 CXCL1 CXCL12 CYB5A CYRIA CYRIB CYTH1 DARS1 DCAF12 DCAF13 DCAF7 DCAF8 DDX19B DDX3Y DELE1 DENND10 DENND11 DENND2B DENND5A DEPTOR DGCR6 DIPK1A DIPK1C DMAC1 DMAC2 DMAC2L DNAAF1 DNAAF4 DNAAF5 DNAAF6 DNAI3 DNAI4 DNAI7 DNAJC27 DOP1A DOP1B DPH6 DRC3 DRC7 DROSHA DSTYK DUS2 DUSP18 DYNC2I1 DYNC2I2 DYNLT2B ECPAS EEF1AKMT2 EIF3C EIF4G1 EIPR1 ELAPOR1 ELOA ELOB ELOC ELP1 ENTPD1 ENTPD2 ENTR1 EPRS1 ERBB2 ERI2 ERI3 ERICH6 ERICH6B ERO1A ERVMER34-1 ESRP1 EWSR1 FAF2 FAHD2A FAM156A FAM228B FAM234A FAM234B FAM47E FBH1 FBXO44 FCSK FLACC1 FLT1 FLVCR2 FYB1 GALNT15 GAREM1 GAREM2 GARRE1 GASK1B GATD1 GBP6 GCN1 GCNA GCNT2 GET1 GET3 GFM1 GFUS GIMAP4 GIMAP7 GJA1 GLB1L3 GNAS GNS GOLM2 GON4L GPAT4 GPHRA GRAMD2B GSAP GSTM4 GTF2H2 GUCY1A1 GUCY1B1 GXYLT1 H3-3A H4C16 HACD1 HACD2 HACD3 HARS1 HDHD5 HEXD HINFP HK2 HMGB1 HNRNPD HNRNPK HNRNPLL HNRNPUL1 HPRT1 HSP90AA1 IARS1 ICE1 ICE2 IFIT3 IFITM3 IFT22 IGFBP1 IGFBP3 IGFBP4 IGFBP5 IGFBP6 IGFBP7 IK IL11RA INIP INO80 INTS11 INTS13 INTS14 INTS6L IP6K1 IPO5 IQCN ITGB1 ITPRID2 JADE1 JADE2 JCAD JCHAIN JPT1 KARS1 KAT2B KAT6A KAT6B KAT7 KAT8 KATNIP KBTBD12 KCNA2 KDM2A KDM2B KDM3A KDM4C KDM4D KDM7A KDM8 KHDC4 KIRREL1 KIZ KLF11 KLHL42 KMT2E KMT5A KMT5B KMT5C KRABD4 L3MBTL1 LARS1 LCLAT1 LGALS1 LGALS3 LGTN LINS1 LMNTD1 LNPK LPCAT3 LRATD1 LRATD2 LRRC75A LRRC9 LRRIQ3 LTF LTO1 LUC7L2 MACO1 MACROH2A1 MACROH2A2 MAGED4 MAP3K19 MARCHF2 MARCHF5 MARCHF6 MARCHF7 MARCHF8 MARCHF9 MARF1 MCU MDP1 MEAK7 MESD METTL13 METTL16 MFSD2A MIA2 MIA3 MICOS10 MICU2 MIDEAS MIEF1 MIEF2 MIF MINDY1 MINDY2 MINDY3 MINDY4 MINK1 MMUT MOB4 MOSMO MRE11 MRPS17 MRTFA MRTFB MS4A2 MSMO1 MSS51 MTAP MTARC2 MTERF1 MTERF2 MTERF3 MTERF4 MTHFS MTREX MTSS2 MX1 MYL12B MYOF NAA15 NAA16 NAA35 NAA38 NACC1 NACC2 NAMPT NAPRT NARS1 NAT1 NCEH1 NDC1 NDUFC2 NELFCD NEMF NEMP1 NEMP2 NFKBIZ NIBAN1 NIBAN2 NIFK NIPAL3 NIPSNAP2 NOCT NOP14 NOP53 NOS1AP NRDC NSD2 NSD3 NT5C3A NTAQ1 NUP42 NUP58 NWD2 OBI1 OGA ORC2 ORC4 ORC5 OTULIN OTULINL P3H1 P3H2 P3H3 P3H4 PACC1 PAPPA PARP10 PAXBP1 PBX4 PCDHB15 PCDHB2 PCDHB4 PCDHB5 PCDHB7 PCDHGA10 PCDHGA5 PCDHGB7 PCDHGC4 PGAP4 PHETA1 PHETA2 PHF11 PHLPP2 PHYH PHYKPL PIK3R3 PIP4P1 PKM PLA2G10 PLAAT2 PLAC8 PLEKHM3 PLEKHO2 PLPBP PLPP1 PLPP2 PLPP3 PLPP5 PNISR PNMA8A POGLUT1 POGLUT2 POGLUT3 POLR1F POLR1H POLR2M PPIP5K2 PPP2CA PPP4R3A PPP4R3B PPP6R2 PPP6R3 PPT2 PRELID3A PRELID3B PREX2 PRIMPOL PRKN PRMT9 PRORP PRRC2C PRXL2A PRXL2C PSME3IP1 PSMG2 PTBP3 PUM3 PXYLP1 PYCR3 PYM1 RAB29 RAD1 RAD51B RALGAPA1 RARRES1 RARS1 RASAL2 RBM14 RBSN RELCH RESF1 RETREG1 RETREG2 RETREG3 RFX7 RIC1 RIOX2 RIPOR1 RIPOR2 RIPOR3 RNFT1 RO60 RPL17 RPL41 RPS17 RPS4X RRP7A RSPH10B RSPH4A RTCA RTF2 RTL5 RTL6 RUBCN RXYLT1 S100A6 SARAF SAXO2 SCAF4 SDHAF3 SELENOK SELENOO SELENOP SELENOT SELENOW SERPINF1 SETMAR SFSWAP SGF29 SGK3 SHLD2 SHTN1 SIK2 SINHCAF SIRPA SLC16A7 SLC28A3 SLC2A1 SLC49A4 SLC5A1 SLC66A2 SLC66A3 SLC68A1 SLC71A1 SLC71A2 SLC8B1 SLC9B2 SLF1 SLF2 SLX4 SMAD9 SMIM11 SMN1 SNRNP200 SNU13 SNX33 SOD2 SP100 SPART SPDL1 SPECC1 SPICE1 SPIN2B SQOR SREK1 SRSF6 SRSF7 STIMATE STK26 STN1 SUGP2 SUN1 SUSD6 SVBP SYF2 SYNRG TAB2 TAF1A TANGO6 TARS1 TARS3 TASOR TASOR2 TBC1D31 TCAF2 TCEAL3 TENM4 TENT2 TENT4B TENT5A TENT5C TGFBR1 TIMP3 TKFC TLCD3A TLCD4 TLCD5 TLE1 TLE5 TLNRD1 TMEM131L TMEM14C TMEM94 TMSB4X TMX3 TNFRSF1A TNFSF10 TNFSF12 TNS2 TOGARAM1 TPD52 TRIM39 TRMT13 TRMT9B TUBA1B TUBA1C TUBB4B TUT4 TUT7 TVP23B TYW1 U2SURP UBC UBE2E2 UBXN2A UFD1 UGGT1 UQCC2 URGCP USF3 UTP25 UTP4 VARS1 VCPKMT VEGFA VIPAS39 VIRMA VPS26C VPS50 VWA5A WAPL WARS1 WASHC1 WASHC3 WASHC4 WASHC5 WDR45B WHAMM WNK1 XDH YAE1 YARS1 YJU2 ZBTB14 ZBTB18 ZBTB21 ZDHHC11 ZEB1 ZFC3H1 ZFP3 ZFP30 ZNF106 ZNF17 ZNF227 ZNF25 ZNF264 ZNF266 ZNF300 ZNF322 ZNF329 ZNF347 ZNF350 ZNF37A ZNF383 ZNF397 ZNF418 ZNF419 ZNF420 ZNF426 ZNF432 ZNF470 ZNF529 ZNF530 ZNF548 ZNF551 ZNF560 ZNF564 ZNF568 ZNF577 ZNF587B ZNF658 ZNF709 ZNF717 ZNF77 ZNF782 ZNF805 ZNF846 ZNF879 ZNF91 ZPR1 ZSCAN18 ZSCAN25 ZSCAN26 ZSCAN30 ZSCAN9 ZUP1
Column: 41598_2021_1785_MOESM7_ESM.xlsx-GE_comparison_1-Synonyms
Caption: Supplementary Table S5

Genes (727): AARS1 AARSD1 ABCD2 ABHD16A ABITRAM ABRAXAS1 ABRAXAS2 ACADS ACKR3 ACOT2 ACP3 ACYP2 ADAMTSL3 ADAR ADGRA2 ADGRA3 ADGRD1 ADGRG1 ADGRG2 ADGRL1 ADGRL2 ADPRS ADSS2 AFG1L AGAP3 AGO1 AGO2 AGO3 AGO4 AK9 ALG10 ANKEF1 ANKRD26 ANO5 ANO7 ANPEP AP5M1 APOL3 ARAP1 ARFGEF3 ARMCX6 ARSD ASAP1 ASAP2 ASAP3 ASIC1 ATP5F1A ATP5F1B ATP5F1C ATP5F1D ATP5F1E ATP5IF1 ATP5MC2 ATP5MC3 ATP5ME ATP5MF ATP5MG ATP5MK ATP5PB ATP5PD ATP5PF ATP5PO ATPSCKMT B3GLCT BABAM2 BAG6 BBOF1 BCL9L BDNF BICRA BICRAL BMAL1 BMI1 BORCS5 BPIFC BPNT2 BSG BUD23 C3 C4A CARS1 CASTOR1 CASTOR2 CAVIN1 CAVIN4 CCDC191 CCN1 CCN2 CCNQ CCNT1 CD24 CD46 CDK16 CDK17 CDK19 CEACAM1 CELF1 CELF2 CEMIP2 CENATAC CENPC CENPU CEP112 CEP120 CEP126 CEP20 CEP41 CEP43 CEP83 CEP85 CEP89 CEP95 CERS2 CERS5 CERS6 CERT1 CFAP100 CFAP221 CFAP251 CFAP36 CFAP43 CFAP44 CFAP45 CFAP52 CFAP53 CFAP57 CFAP58 CFAP65 CFAP70 CFAP74 CFAP92 CGAS CHAMP1 CHRNA7 CIAO2A CIAO2B CIAO3 CILK1 CIP2A CIPC CLDN22 CLTRN CMTR1 COA7 COA8 COLGALT1 COLGALT2 COP1 COPG1 COPS9 COQ4 COQ8A COQ8B CORO7 COX4I1 CPLANE2 CPTP CRACD CRACR2A CRACR2B CRAMP1 CRPPA CRYBG2 CSKMT CSNK1E CSTB CTSV CTTNBP2 CXCL12 CYB5A CYRIA CYRIB CYTH1 DARS1 DCAF12 DCAF13 DCAF7 DCAF8 DDX19B DDX3Y DELE1 DENND10 DENND11 DENND2B DENND5A DEPTOR DGCR6 DIPK1A DIPK1C DMAC1 DMAC2 DMAC2L DNAAF4 DNAAF6 DNAI3 DNAI4 DNAI7 DOP1A DOP1B DPH6 DRC3 DROSHA DSTYK DUS2 DUSP18 DYNC2I1 DYNC2I2 ECPAS EEF1AKMT2 EIF3C EIF4G1 EIPR1 ELAPOR1 ELOA ELOB ELOC ELP1 ENTPD2 ENTR1 EPRS1 ERBB2 ERI2 ERI3 ERICH6B ERO1A ESRP1 EWSR1 FAF2 FAHD2A FAM156A FAM228B FAM234A FAM234B FBH1 FCSK FLACC1 FLVCR2 FYB1 GAREM1 GARRE1 GASK1B GATD1 GBP6 GCN1 GCNA GCNT2 GET1 GET3 GFM1 GFUS GIMAP4 GIMAP7 GJA1 GLB1L3 GNAS GNS GOLM2 GON4L GPAT4 GPHRA GRAMD2B GSAP GSTM4 GTF2H2 GUCY1A1 GUCY1B1 GXYLT1 H3-3A H4C16 HACD2 HACD3 HARS1 HDHD5 HEXD HK2 HMGB1 HNRNPD HNRNPK HNRNPLL HNRNPUL1 HPRT1 HSP90AA1 IARS1 ICE1 ICE2 IFIT3 IFITM3 IFT22 IGFBP3 IGFBP4 IGFBP5 IGFBP6 IGFBP7 IK IL11RA INIP INO80 INTS11 INTS13 INTS14 INTS6L IP6K1 IPO5 ITGB1 ITPRID2 JADE1 JADE2 JCAD JCHAIN JPT1 KARS1 KAT2B KAT6A KAT6B KAT7 KAT8 KATNIP KBTBD12 KDM2A KDM2B KDM3A KDM4C KDM7A KDM8 KHDC4 KIRREL1 KIZ KLF11 KLHL42 KMT2E KMT5A KMT5B KMT5C L3MBTL1 LARS1 LCLAT1 LGALS1 LGALS3 LGTN LINS1 LMNTD1 LNPK LPCAT3 LRATD1 LRATD2 LRRC75A LRRC9 LRRIQ3 LTF LTO1 LUC7L2 MACO1 MACROH2A1 MACROH2A2 MAGED4 MAP3K19 MARCHF5 MARCHF6 MARCHF7 MARCHF8 MARF1 MCU MDP1 MEAK7 MESD METTL13 METTL16 MIA2 MIA3 MICOS10 MICU2 MIDEAS MIEF1 MIEF2 MIF MINDY1 MINDY2 MINDY3 MINDY4 MINK1 MMUT MOB4 MOSMO MRE11 MRPS17 MRTFA MRTFB MSMO1 MSS51 MTAP MTARC2 MTERF1 MTERF2 MTERF3 MTERF4 MTHFS MTREX MTSS2 MX1 MYL12B MYOF NAA15 NAA16 NAA35 NAA38 NACC1 NACC2 NAMPT NAPRT NARS1 NAT1 NDC1 NDUFC2 NELFCD NEMF NEMP1 NEMP2 NFKBIZ NIBAN1 NIBAN2 NIFK NIPAL3 NIPSNAP2 NOCT NOP14 NOP53 NOS1AP NRDC NSD2 NSD3 NT5C3A NTAQ1 NUP42 NUP58 OBI1 OGA ORC2 ORC4 ORC5 OTULIN OTULINL P3H1 P3H2 P3H4 PACC1 PAPPA PARP10 PAXBP1 PBX4 PCDHB15 PCDHB2 PCDHB4 PCDHB5 PCDHB7 PCDHGA10 PCDHGA5 PCDHGB7 PCDHGC4 PGAP4 PHETA1 PHETA2 PHF11 PHLPP2 PHYH PHYKPL PIK3R3 PIP4P1 PKM PLA2G10 PLAAT2 PLAC8 PLEKHM3 PLPBP PLPP1 PLPP2 PLPP3 PLPP5 PNISR POGLUT1 POGLUT2 POGLUT3 POLR1F POLR1H POLR2M PPIP5K2 PPP2CA PPP4R3A PPP4R3B PPP6R2 PPP6R3 PPT2 PRELID3A PRELID3B PREX2 PRIMPOL PRKN PRMT9 PRORP PRRC2C PRXL2A PRXL2C PSME3IP1 PSMG2 PTBP3 PUM3 PXYLP1 PYCR3 PYM1 RAB29 RAD51B RALGAPA1 RARRES1 RARS1 RASAL2 RBM14 RBSN RELCH RESF1 RETREG1 RETREG2 RETREG3 RFX7 RIC1 RIOX2 RIPOR1 RIPOR2 RNFT1 RO60 RPL17 RPL41 RPS17 RPS4X RRP7A RSPH10B RSPH4A RTCA RTF2 RTL5 RTL6 RUBCN RXYLT1 S100A6 SARAF SAXO2 SCAF4 SDHAF3 SELENOK SELENOO SELENOP SELENOT SELENOW SERPINF1 SETMAR SFSWAP SGF29 SGK3 SHLD2 SHTN1 SIK2 SINHCAF SIRPA SLC16A7 SLC28A3 SLC2A1 SLC49A4 SLC5A1 SLC66A2 SLC66A3 SLC68A1 SLC71A1 SLC71A2 SLC8B1 SLC9B2 SLF1 SLF2 SLX4 SMAD9 SMIM11 SMN1 SNRNP200 SNU13 SNX33 SOD2 SP100 SPART SPDL1 SPECC1 SPICE1 SPIN2B SQOR SREK1 SRSF6 SRSF7 STIMATE STK26 STN1 SUGP2 SUN1 SUSD6 SVBP SYF2 SYNRG TAB2 TAF1A TANGO6 TARS1 TARS3 TASOR TASOR2 TBC1D31 TCAF2 TCEAL3 TENM4 TENT2 TENT4B TENT5A TENT5C TGFBR1 TIMP3 TKFC TLCD3A TLCD4 TLCD5 TLE1 TLE5 TLNRD1 TMEM131L TMEM14C TMEM94 TMSB4X TMX3 TNFRSF1A TNFSF10 TNS2 TOGARAM1 TPD52 TRIM39 TRMT13 TRMT9B TUBA1B TUBA1C TUBB4B TUT4 TUT7 TVP23B TYW1 U2SURP UBC UBE2E2 UBXN2A UFD1 UGGT1 UQCC2 URGCP USF3 UTP25 UTP4 VARS1 VCPKMT VEGFA VIPAS39 VIRMA VPS26C VPS50 VWA5A WAPL WARS1 WASHC1 WASHC3 WASHC4 WASHC5 WDR45B WHAMM WNK1 XDH YAE1 YARS1 YJU2 ZBTB14 ZBTB18 ZBTB21 ZEB1 ZFC3H1 ZFP3 ZFP30 ZNF106 ZNF17 ZNF227 ZNF25 ZNF264 ZNF266 ZNF300 ZNF322 ZNF329 ZNF347 ZNF350 ZNF37A ZNF383 ZNF397 ZNF418 ZNF419 ZNF420 ZNF426 ZNF432 ZNF470 ZNF529 ZNF530 ZNF548 ZNF551 ZNF560 ZNF564 ZNF568 ZNF577 ZNF658 ZNF709 ZNF717 ZNF77 ZNF782 ZNF805 ZNF846 ZNF879 ZNF91 ZPR1 ZSCAN25 ZSCAN26 ZSCAN9 ZUP1
Column: 41598_2021_1785_MOESM7_ESM.xlsx-GE_comparison_2-Synonyms
Caption: Supplementary Table S5

Paper: PMC8595723 (part 1 of 2)
